Paper: PMC12771911
Gene lists read by software from the paper's tables and supplementary files (Rummagene). Names were converted to human gene symbols, whatever the organism studied; row order is not kept.

Column: 12943_2025_2381_MOESM5_ESM.docx-0-Gene
Genes (8): CDH1 GAPDH CDH2 SPP1 MRC1 VIM TP53 CD68
